Gene lists read by software from the paper's tables and supplementary files (Rummagene). Names were converted to human gene symbols, whatever the organism studied; row order is not kept.

Genes (13): ALDH3A1 ATG5 CCND2 EIF4B FN1 HIF3A IL13RA2 KIF5C LIF LOXL2 MAPK13 MAX PTK2
Column: fgene-16-1672015.nxml-TABLE_2-Gene; fgene-16-1672015.nxml-TABLE_3-Parameter

Genes (21): AMN1 ASB18 ATG5 DENND4B EIF4B GALNT8 H2AB2 HIVEP3 KIF5C MAX MSMB NME9 OMA1 PTP4A1 RGPD8 SIK3 STX16 TBC1D3C TCF25 TMEM41B ZNF689
Column: Table1.xlsx-Sheet1-netSurvival

Genes (26): ALDH3A1 ATP2C2 ATP5F1B ATXN3 B4GALNT3 DEFA3 DNAJC5B DSN1 FGF18 FN1 GYPA HIF3A IL13RA2 IQCJ-SCHIP1 IRF3 KIF5C LIF MAPK13 MRPL45 OMA1 RBP1 RPS17 SPATC1 SSX3 TTC39B ZNF415
Column: Table1.xlsx-Sheet1-lasso

Genes (23): ALDH3A1 ATXN3 DNAJC5B FN1 GALNT8 H2AB2 IFT25 IQCJ-SCHIP1 KIF5C LIF LOXL2 MAPK13 MRPL45 NLRP12 OMA1 PPP1R10 PTK2 SLC12A8 SLC22A8 SPG21 TBC1D3C TVP23B ZNF415
Column: Table1.xlsx-Sheet1-ridge

Genes (25): ALDH3A1 ATP2C2 ATP5F1B ATXN3 B4GALNT3 CCND2 DNAJC5B DSN1 FGF18 FN1 HIF3A IL13RA2 IQCJ-SCHIP1 IRF3 KIF5C LIF MAPK13 MRPL45 OMA1 PPP1R10 RBP1 RPS17 TBC1D3C TTC39B ZNF415
Column: Table1.xlsx-Sheet1-elastic

Paper: PMC12675371
